Paper: PMC3505742
Gene lists read by software from the paper's tables and supplementary files (Rummagene). Names were converted to human gene symbols, whatever the organism studied; row order is not kept.

Column: 1471-2164-13-596-S3.csv--Exon_transcript
Caption: Differentially expressed genes were determined between the pure OCI-Ly8 and HEK29**3**  Additional file 3Differentially expressed mRNA transcripts between the pure OCI-Ly8 and HEK293 samples identified by tag-seq  Click here for file
Genes (121): CPNE3 SKAP1 EPM2AIP1 MCTP2 ACSL5 RUBCNL BANK1 ELAPOR1 PLS3 MID2 GLUL IFI16 ST6GAL1 ARHGAP15 BEST3 H2AC21 NEO1 GMFG RHOH LGALSL CD79A ARHGDIB EVI2B PIK3CG HLA-DMA CYBB PYGL BMP3 CD27 PTPRC CKB BCL6 RND2 CKMT1A EMP2 IRAG2 GCSAM CAPN2 UCHL1 CNN3 ALOX5 TIMP1 IL2RG H3C3 ZCCHC12 TFAP2A SCML1 GPC3 TMEM156 CD24 APBB1IP GPR50 F13A1 LPXN CASP4 IGF2BP1 DSG2 AMOT MX2 CA2 RTL8A P2RX5 NMI ELF1 SLFN11 GLIPR1 MME MLH1 LAPTM4B RAG2 RAB31 SLIT2 MYB FHL1 H3C11 LCP1 CD37 EBF1 MS4A1 NCKAP1L SP140L INA RTL8C CD74 GATM DNAJC15 ETS1 SLC16A10 SAMD9 SLAMF6 HLA-DRA SLFN13 CD52 CDH2 HOXB9 CSRP1 CD53 SNAI2 MID1 OAS2 TSPAN6 SLC43A3 ALOX5AP CD79B BMPR1A APP IRS4 H2BC14 FAM111B H1-5 IKZF2 LY96 LAPTM5 PSMD5 ERV3-1 MTARC1 DOCK2 PEG10 RNF130 TRIM22 TCL1A

Column: 1471-2164-13-596-S4.csv--Tag-seq_transcript
Caption: common set of genes was caused by pure chance was clearly rejected (P-value = 1.07·10-**4**)  Additional file 4Differentially expressed mRNA transcripts between the pure OCI-Ly8 and HEK293 samples identified by tag-seq  Click here for file
Genes (111): TUBB2B CNN3 DTX1 FKBP10 KANK2 USO1 CD79A TOP1MT CD99 SENP3 VWA8 CKB ARHGDIB MFNG NREP PSRC1 CD52 ACSL5 BTG2 MS4A1 PTPRCAP ZNF503 FOXO1 UCHL1 BEX3 SESN2 NQO2 CST3 BEX2 DLX2 DNAJC2 BANK1 GCSAM MARCKS RHOB MYB FOXC1 OPA1 NCLN HLA-DPA1 PAX5 PREB ACTN1 TBX1 SERPINF1 SAA2 H1-0 ATF2 CPNE3 NBL1 DPCD BEX4 CYSTM1 DHRS11 POU2F2 HES4 APP CTSL HIF1A TIMM22 COL6A1 LRR1 LCP1 ZYX GLUL CD74 RNF157 ZNF703 BCL2 PLCG2 NEU1 HCLS1 EPHX1 CD53 MAD1L1 PTPRC NTN1 MZB1 FLNA LSP1 RUBCNL CD19 HEY1 BCL6 FHL1 PHYH HSPA1A FCRLA ELF1 POU2AF1 TCL1A ST6GAL1 AMOT PTMS APBB1IP HLA-DRA LDB3 PRKAA2 NAGA ETNK2 VAT1 EBF1 TCF4 ETS1 MXD4 TIMM29 UBE2L6 PSMB8 CD79B PRCC RAG1

Column: 1471-2164-13-596.nxml--Gene
Caption: Differentially expressed genes were determined between the pure OCI-Ly8 and HEK**2**  The 30 overlapping common expressed mRNA transcripts between the OCI-Ly8 and HEK293 cell lines identified by exon microarray and tag-seqTCL1AHLA-DRACD74C13orf18ARHGDIBCKBLCP1CD52FHL1UCHL1APBB1IPGLULCD79AGCET2CD79BELF1CPNE3CD53AMOTST6GAL1ETS1CNN3MS4A1MYBAPPPTPRCBANK1ACSL5BCL6EBF1
Genes (30): CD52 UCHL1 BCL6 MS4A1 ARHGDIB ST6GAL1 CD79A ETS1 BANK1 GLUL RUBCNL CD53 PTPRC CPNE3 FHL1 CD79B APP ELF1 APBB1IP AMOT CKB TCL1A HLA-DRA ACSL5 GCSAM CNN3 LCP1 CD74 EBF1 MYB
